Paper: PMC3161984
Gene lists read by software from the paper's tables and supplementary files (Rummagene). Names were converted to human gene symbols, whatever the organism studied; row order is not kept.

Column: ppat.1002211.s003.xlsx-Sheet2-Protein
Caption: purified E6 proteins tested, and those that interacted with only select E6 proteins (see **Table S1**)  Proteins identified as potential E6-interactors via mass-spec. Values represent unique peptides mapping to each protein in each run. Proteins were identified as a potential candidate based on the following filters: DiffScore> = 0.1, Ion percent> = 0.3, and at least 2 unique peptides for a given protein.(XLSX)  Click here for additional data file
Genes (212): DDOST, CANX, YWHAZ, KTN1, TPM1, H4C16, PKP3, EMD, MACF1, LDHA, ANXA5, SLC25A5, SORL1, S100A8, PHB2, ESYT1, PARP1, CAPRIN1, TRIM29, PSMC3, SEC22B, CBR1, MX2, EEF1D, CORO1B, LGALS3BP, EFHD2, SPTAN1, LAD1, EPPK1, FSCN1, VIM, PPP1R12A, LCP1, SFPQ, SPTBN2, VCP, SNTB2, MYO1E, LSS, PPP1R13L, EIF4A1, MYH11, ILF2, STOM, GLUD1, CTTN, TUBB4B, FASN, EFTUD2, DARS1, CAVIN1, CALML3, PDIA4, ACTN4, EVPL, HNRNPK, RAB11B, AHNAK, RAB2A, PHB1, FLNA, DDX21, TUFM, SND1, ETFA, RAI14, MYO1D, CAPZA2, GDI2, PSMA2, ITPR3, IDE, HNRNPA2B1, SHMT2, TPM2, PSMB1, EEF1A1, UBE3A, PRKDC, P4HB, SERPINH1, LAMC2, RAP1B, HAL, SERPINB2, SYNCRIP, SPTBN1, ITGB4, NT5E, CREBBP, DSC3, ATAD3A, GSDMA, FLNB, COL17A1, EGFR, TKT, HSD17B10, XRCC5, CALR, CORO1C, MCM2, HSD17B4, FLII, PDIA3, PIP, ARPC3, ENDOD1, LRRC59, NONO, LAMB3, MATR3, LTF, DLST, MYH10, CALD1, LIMA1, CKAP4, ITGB1, MYO1B, CORO2A, LMNA, PCK2, TUBB, TRIM28, ARPC2, DBN1, PSMB6, S100A11, ACTA2, HBA1, PSMA5, BORCS5, ATP1A1, PPL, SLC3A2, MYOF, SRSF3, UBAP2L, PTBP1, TFRC, PABPC1, PKP2, SF3B3, PNPLA6, DDX17, SNRNP200, PALM2AKAP2, UBA1, POF1B, XRCC6, MTDH, BLMH, UACA, ACTR3, MYO1C, CCAR2, CAPZB, UTRN, EP300, SH3BP4, DECR1, DAPK3, H2BC21, HADHB, GRPEL1, THBS1, TRMT1, H2AC4, GNAI3, ATP5PO, SQOR, OGDH, HADHA, PSMD3, MDH2, CALML5, CAPZA1, RUVBL1, CS, SUPT16H, LARS1, GTF2I, ALDH7A1, C1QBP, IVL, IARS1, MOGS, MYO6, IQGAP1, EEF1G, XRN2, EEF1B2, ATP5F1B, DLG1, PSMA7, ALDH3A2, PSMC5, PSMC2, CPA4, HNRNPU, MYBBP1A, MISP, CTNNA1, ME1, MYO5A, PSMB3, PPIB, CYFIP1, DSG3, RARS1
